Paper: PMC11923439
Gene lists read by software from the paper's tables and supplementary files (Rummagene). Names were converted to human gene symbols, whatever the organism studied; row order is not kept.

Column: mmc1.docx-0-Gene
Genes (19): SMAD4, RUNX2, SCX, COL10A1, SMAD3, BGLAP, ACAN, SOX9, DCN, SMAD2, SPP1, GAPDH, COL3A1, ACTB, MAPK14, MAPK3, TNMD, COL1A1, COL2A1
